Source: Rummagene, which extracts columns of genes from supplementary tables. Genes are given as human symbols even where the study used another organism, and not in the table's order.

Genes (479): ABCB6, ABHD3, ABHD4, ACBD5, ACOT13, ADAM9, ADISSP, AFTPH, AGGF1, AK7, AKAP12, AKT1, ALDH1B1, ALDOC, ALG2, ALKBH5, AMN1, ANAPC13, ANKRD13C, ANKRD46, AP1AR, AP1S3, AP3B2, APBB3, APLP1, APPL1, ARC, ARFGAP3, ARFGEF1, ARHGDIA, ARHGEF40, ARL4A, ARL5A, ARL6IP6, ARPC5, ARRDC3, ARV1, ATL1, ATP13A3, ATP5ME, ATP6V0A1, ATP6V0D1, ATP6V1C1, B3GNT5, B4GALT1, BAZ2A, BCAP29, BCAP31, BCS1L, BEX1, BIRC5, BNIP3L, BPNT2, BRWD1, BTBD1, BTF3L4, BTG3, BZW1, C11orf24, C12orf57, C1orf198, C21orf91, CA8, CALCB, CAMK1G, CAMTA1, CARD16, CARM1, CARMIL2, CASP3, CASP7, CBFB, CCDC124, CCDC137, CCDC28B, CCDC34, CCNA2, CCNE2, CDC25B, CDC40, CDC50A, CDK19, CDK2AP2, CEBPG, CENPB, CENPV, CEP120, CEP15, CEP295, CERT1, CGREF1, CHID1, CHMP5, CHN2, CHORDC1, CIPC, CKAP4, CKLF, CLSTN2, CLUL1, CMTM3, CMTM4, COL5A2, COL5A3, CRELD2, CRLF1, CRMP1, CRYL1, CTSK, CUL4A, CUL5, CYTL1, DAP, DAZAP2, DBT, DCAF12, DCAF6, DCDC2, DCPH1, DCTN4, DDAH1, DENND2B, DENND6A, DEPDC5, DERL2, DGKD, DHRS7, DNAJB4, DNAJC11, DNMT1, DOCK6, DPH3, DPYSL2, DSE, DTD1, DUS1L, DYNC1LI2, E2F1, EAF1, EDEM1, EEF1B2, EGR2, EMC10, EML2, EML4, EMP1, ENPEP, ENTPD6, ERG28, ETFRF1, ETV1, EVL, EXOC2, F2RL2, F3, FAM168A, FAM3C, FAM8A1, FAR1, FAS, FBXO45, FKBP11, FNDC3A, FRS2, FSTL1, FUCA1, FUNDC1, FYTTD1, G3BP1, GALNT2, GDAP1, GDF11, GLB1, GLCE, GLE1, GLO1, GLUD1, GMFB, GNB4, GNB5, GNE, GOLT1B, GPHRA, GPR174, GTF2A1, HABP4, HBA2, HCN2, HDAC7, HIPK3, HMGA1, HMGCR, HMGCS1, HNRNPA3, HNRNPH2, HNRNPH3, HOMER3, HSBP1, HSD17B12, HSD17B7, HSPA5, HYCC1, IFTAP, IKZF2, IL1RAP, IL4R, INTS9, IPPK, IQGAP2, ITGB2, JKAMP, KCNE3, KDELR3, KDM6A, KIAA0408, KIF3C, KIF5B, KLHL42, KLHL7, KPNA5, KRABD1, LARP7, LBH, LGALS3, LMO7, LONRF1, LRP11, LRRC10B, LRRC58, LY96, MANEA, MANF, MAPK1, MAPK11, MAPK6, MAPK8IP1, MAPRE1, MAT2B, MAX, MBTPS2, MCU, MCUB, MDK, METTL13, MEX3A, MFAP1, MGARP, MGST2, MIB1, MKRN1, MRPL20, MRPL30, MRPS30, MRS2, MTAP, MTCH2, MTDH, MTFR1L, MTUS1, MVD, NCKAP1, NDUFA5, NEFM, NEK6, NEK7, NES, NGLY1, NIPA1, NIPSNAP3A, NMT2, NOL3, NOS1, NPY5R, NQO1, NR1D2, NRAS, NRN1, NTAQ1, NTSR1, NUDCD2, NUP35, NUS1, OCIAD1, OLFM1, PANX1, PARVG, PBDC1, PCCB, PCDH11X, PCDHGA6, PCLAF, PCNP, PDIA4, PDIA5, PDXP, PDZD8, PECR, PEG3, PENK, PET117, PEX19, PGF, PHLDA2, PHTF2, PINLYP, PITHD1, PLA2G3, PLEKHA3, PLIN3, PLK1, PLOD3, PLS3, PM20D2, PMAIP1, PNO1, POGLUT2, POLR2M, POLR3K, POU3F1, PPP1R12A, PPP2R5A, PPT1, PRKACB, PRKAR1A, PRMT6, PRPF18, PRR5L, PSAP, PSMB2, PSMC1, PSMD10, PTBP3, RAB11FIP2, RAB39A, RAB3B, RAB8B, RAC2, RALB, RAMAC, RAPGEF1, RASSF3, RBBP4, RBFOX2, RBM28, RCCD1, RDX, RFXAP, RIT1, RNF11, RNF185, RNF4, ROBO2, RRBP1, RRM2B, RSAD1, RTN2, SAMD8, SAT1, SBDS, SCAMP1, SCG2, SCP2, SDHAF3, SEC23A, SELENOI, SERBP1, SERPINH1, SGPP1, SGSH, SH2B3, SHISA5, SLAIN2, SLC11A2, SLC16A1, SLC26A11, SLC26A2, SLC27A5, SLC29A1, SLC30A3, SLC35B2, SLC35F3, SLC35G2, SLC39A10, SLC71A1, SMAP2, SMIM13, SMIM15, SNX11, SNX17, SPARC, SPIRE2, SPOPL, SPPL2A, SPPL3, SPRED1, SPTLC1, SRPRB, SSBP3, SSU72, SSX2IP, ST3GAL2, ST3GAL5, ST8SIA5, STARD4, STK4, STMN3, STX2, SYNCRIP, SYNJ2BP, SYNPR, SYP, TAF13, TAF15, TAOK1, TCF4, TCP11L1, TFDP1, TGFBI, TGIF1, TM7SF2, TM9SF1, TMC6, TMED10, TMED2, TMED5, TMED8, TMEM168, TMEM263, TMEM39A, TMOD3, TMPO, TMT1B, TMTC3, TMX1, TPM1, TPM2, TRIM2, TRPA1, TSLIG3B, TSPAN13, TSPAN4, TSPYL4, TTC33, TTLL12, TUBB2A, TVP23B, TVP23C, TWSG1, TXNDC5, UAP1, UBB, UBE2D2, UBE2H, UBE2Q1, UBE2W, UBQLN1, UBR3, UGGT2, UHMK1, UQCC1, UQCRQ, USP39, VAV1, VGF, VMA22, VPS54, YAF2, YES1, ZCCHC10, ZDHHC13, ZDHHC17, ZDHHC5, ZDHHC7, ZDHHC9, ZIC2, ZNF219, ZNF367, ZPR1, ZZZ3
Column: can-24-3452_supplementary_table_s5_suppst5.xlsx-A673_shKDM6A_1-Set_of_differential_expressed_genes_with_shKDM6A_1_in_A-673

Genes (495): ABI1, ACP2, ACP3, ACVR1, ADAM9, ADISSP, ADK, ADPGK, AJUBA, AK3, AKAP10, AMN1, AMOTL2, ANK3, ANTXR1, AP3B2, AP3M1, APELA, APLP2, ARG2, ARHGAP19, ARHGDIA, ARHGEF39, ARID4A, ARL6IP6, ARRB1, ARRDC3, ARTN, ASAH1, ASPH, ATF5, ATG16L1, ATG4C, ATG4D, ATG9A, ATP2A2, ATP6V0A1, AURKB, B4GALNT1, B4GALT1, B4GALT3, BACC1, BAZ2A, BBIP1, BBS7, BCAP31, BCL2L2, BDH2, BET1L, BEX1, BEX2, BFAR, BGN, BIRC5, BLVRA, BPNT1, BPNT2, BSCL2, C12orf75, C1D, C6orf120, CALCB, CALD1, CALM2, CALM3, CANX, CARMIL2, CASD1, CASP8, CBY1, CCDC57, CCDC90B, CCN1, CCN2, CCNA2, CCNB2, CCNF, CD248, CD40, CD83, CDC20, CDC25C, CDC73, CDCA4, CDCA8, CDH11, CDKN2C, CENPA, CENPV, CEP15, CEP55, CEP57, CEP57L1, CES1, CETN3, CFL2, CHCHD10, CHMP3, CHN1, CKLF, CLEC2B, CLUH, CMTM3, CNN2, CNN3, CNRIP1, COL16A1, COL1A2, COL21A1, COL5A1, COL5A2, COL5A3, COL9A3, COMMD8, COQ2, COX14, COXFA4, CPEB2, CREG1, CRKL, CRMP1, CSRP1, CTNNAL1, CTSK, CUL5, CXCL10, CYB5R3, CYP4F22, DAPK2, DCBLD2, DCP2, DEGS1, DEPDC1B, DGUOK, DHCR7, DLC1, DLGAP5, DNAJC13, DNAJC18, DNAJC3, DNASE2, DOCK7, DOLK, DOLPP1, DPCD, DRAM1, DTD1, DUSP23, E2F1, EAF1, ECE1, ECHDC2, EMC10, EMILIN1, ENAH, ESRRA, F2RL2, F3, FABP5, FADS1, FAM20C, FAM234A, FAM8A1, FBXO11, FBXO28, FBXO38, FHL1, FLVCR1, FNBP1, FNBP1L, FNDC3A, FSTL1, FUBP3, FURIN, FYN, G3BP1, G3BP2, GARS1, GDAP1, GGT7, GID8, GINS1, GLCE, GLRX, GNS, GOLGA4, GOLPH3, GOLT1B, GOPC, GPC4, GPX8, GTF2IRD1, GTSE1, GXYLT1, H2AZ2, H3-3A, HBA2, HBEGF, HBP1, HCLS1, HCN2, HEG1, HIF1AN, HMGA1, HMGB2, HPRT1, HSPA5, HSPD1, HTRA2, ICAM1, ID3, IDH1, IL13RA1, IL1B, IL2RG, INO80C, INSIG1, IRS2, ITGA5, ITPRID2, KATNAL1, KCNAB3, KDELR2, KDM4A, KDM6A, KIAA0408, KIF20A, KIRREL1, KLHL12, KLHL13, KLHL2, KLHL21, KMO, KPNA6, KRT8, LACTB2, LARP6, LGALS3, LIMA1, LIN7A, LMAN2L, LMNB1, LMO7, LOXL1, LPAR1, LRP4, LRRC10B, LRRC17, LRRC57, LRRCC1, MAP4K3, MAPK11, MAPK8IP1, MAPRE1, MAT2B, MBOAT2, MCCC2, MCU, MED21, MFAP4, MICALL1, MIER1, MIGA1, MKI67, MKNK1, MOSMO, MPDU1, MRPL17, MT1F, MTMR6, MVB12A, MYOM2, NAA50, NABP2, NBPF20, NDNF, NDUFA6, NEFH, NEK6, NEK7, NETO2, NFE2L3, NFKBIA, NID2, NR1D2, NRP1, NXPE3, OAZ2, OLFM1, OLFM2, OLFML3, OSMR, OXCT1, OXR1, P2RY11, P4HTM, PABIR2, PAIP1, PAK1, PAM, PBK, PCBD1, PCBP3, PCDH10, PCGF5, PCSK2, PCSK9, PCYOX1, PDCD4, PDCD7, PDE8A, PENK, PHACTR4, PHAF1, PHB2, PHC1, PHLDA2, PIKFYVE, PIM3, PIMREG, PKN2, PLA2G4A, PLAU, PLAUR, PLEKHA3, PLOD1, PLPP6, PLSCR3, PLXNB2, POFUT1, POGK, POLR3G, POT1, POU1F1, POU3F1, PPP3CA, PROS1, PROSER1, PRSS23, PSMD2, PSRC1, PTGES3, PTK7, PTTG1, PTX3, PXK, PYGL, QPRT, QSER1, QSOX1, QSOX2, RAB11FIP2, RAB12, RAB1A, RAB39A, RAC3, RAMP1, RAP1GAP, RAP2C, RBMS1, RDX, RGS4, RHBDD2, RHOB, RIC8A, RIT1, RNF139, RNF182, RPIA, RPL26, RRBP1, RTL8A, RTN2, RUFY2, RUMY3, RWDD4, S100A13, S100A4, SAMD4B, SCG2, SCML1, SCNN1G, SDCBP, SEC23B, SEL1L, SEMA3C, SEPTIN8, SERPINF1, SERPINH1, SH3RF2, SHISA5, SIGIRR, SIRPA, SLC12A7, SLC15A2, SLC25A24, SLC25A3, SLC25A40, SLC2A1, SLC35F3, SLC38A12, SLC38A2, SLC39A1, SLC5A6, SLC66A3, SLC6A9, SLC7A11, SMPD1, SPARC, SPIRE2, SPOPL, SPTLC1, SRI, SSBP2, SSBP4, SSX2IP, STARD4, STAU1, STEAP2, STK38, STMN3, STN1, STX12, SULT1A1, SYP, SYT1, TACC1, TAGLN, TATDN1, TCF19, TFPI, TFRC, TGFBI, THY1, TM9SF2, TMED10, TMEM135, TMEM165, TMEM181, TMEM205, TMEM233, TMEM245, TMEM37, TMEM38A, TMEM59, TMT1B, TNFRSF10B, TNFRSF12A, TRIB1, TRIM16, TRIM2, TRIM37, TRIP11, TRPA1, TSG101, TSKU, TSPAN11, TSPAN13, TTC8, TUBA1A, TUBB2A, TUBB4B, TWIST1, TXNDC5, UBE2B, UBE2W, UGT3A2, USP12, USP22, USP47, USP8, UTP20, VGF, VGLL4, VRK1, WASL, WDR47, WDR54, WSB2, WWTR1, XAGE1A, XAGE1B, YAE1, YIPF3, YPEL5, YRDC, YWHAH, ZCCHC10, ZDHHC5, ZDHHC9, ZFP36L1, ZFYVE9, ZNF267, ZNF511, ZNF664
Column: can-24-3452_supplementary_table_s5_suppst5.xlsx-A673_shKDM6A_2-Set_of_differential_expressed_genes_with_shKDM6A_2_in_A-673

Genes (1060): AACS, AAK1, ABAT, ABCF2, ABI3BP, ABR, ABRACL, ACP2, ACP3, ACTA2, ADAM9, ADAMTS4, ADAP1, ADCY7, ADD3, ADGRA2, ADGRE5, ADRA1D, ADSS2, AEBP1, AEN, AGO1, AHNAK, AK2, AKIRIN1, AKR1B1, ALDH4A1, ALDH6A1, ALDH7A1, ALDOC, ALG13, ALG2, ALX4, AMER2, ANAPC15, ANGPTL2, ANKH, ANKRD27, ANKRD6, ANXA1, ANXA4, AP3B2, AP3D1, APOE, APOL1, APOL2, APP, ARAP3, AREL1, ARHGAP17, ARHGAP19, ARHGAP31, ARHGEF25, ARL5B, ARL6IP6, ARL8A, ARPC1B, ARPC2, ARPC5L, ASAP2, ASPHD1, ATAD2B, ATAD3B, ATF7IP, ATG101, ATP13A3, ATP1A1, ATP2B4, ATP6V0A2, ATP6V0E2, ATPAF1, B2M, B3GNT5, B4GALT1, B4GALT4, B4GAT1, BAIAP2, BAK1, BAMBI, BARHL2, BARX1, BARX2, BATF3, BAZ1A, BBLN, BBS2, BCL2L2-PABPN1, BCL9L, BET1, BEX1, BEX2, BGN, BHLHE40, BHLHE41, BIN3, BIRC3, BIRC5, BMAL2, BMF, BMP1, BOK, BPTF, BST2, BTG2, BTN2A2, BZW1, C1QTNF1, C1R, C1RL, C1S, C3, C3AR1, C6orf141, C6orf62, CACNA1A, CACNA1H, CALM3, CALR, CAMTA2, CANT1, CANX, CAPN15, CARMIL2, CAT, CAVIN1, CBARP, CCDC34, CCL2, CCL5, CCNB2, CCND3, CCNJ, CD151, CD248, CD44, CD47, CD58, CD68, CD70, CD82, CDC20, CDC37, CDC37L1, CDC42EP3, CDC42EP4, CDC42SE1, CDCA7L, CDCA8, CDH2, CDK17, CDKN1A, CDKN3, CDR2, CENPA, CENPE, CENPF, CEP44, CEP57, CEP70, CER1, CERS5, CETN3, CFB, CFI, CHD3, CHI3L1, CHN1, CHPF, CHPF2, CKAP2, CKAP4, CLCN6, CLDN1, CLGN, CLN6, CLSTN3, CLTB, CLU, CMIP, CNDP2, CNNM3, CNRIP1, CNTRL, COA7, COL16A1, COL1A1, COL27A1, COL4A1, COL4A2, COL5A1, COL5A2, COL5A3, COL6A1, COL6A2, COL7A1, COQ10B, COTL1, CPEB2, CPT1A, CPXM1, CRAT, CREB5, CREG1, CRELD2, CRIP1, CRMP1, CSF1, CSGALNACT2, CSNK1E, CSPG5, CSRNP2, CTBS, CTSH, CTSL, CTSS, CXCL11, CXCL8, CXXC5, CYBA, CYBRD1, CYP4F22, CYP51A1, CYYR1, DAPK2, DARS2, DCBLD2, DCHS1, DCLRE1B, DCTPP1, DCXR, DDB2, DDX21, DDX31, DEPDC1, DERL2, DESI1, DGCR8, DHCR7, DHRS7B, DHX34, DHX37, DIP2B, DLG4, DLX1, DMWD, DMXL2, DNAJA1, DNAJB11, DNAJB2, DNAJB5, DNAJC10, DNAJC18, DNAJC3, DNAL4, DNM1, DPH2, DPH3, DPH6, DTNBP1, DUSP2, DYNC2LI1, E2F4, E2F6, EBI3, EBNA1BP2, EBP, ECE1, ECM1, EDEM2, EEF1A2, EFHD2, EFTUD2, EGF, EGFL7, EGR2, EHD2, EHD4, EIF2AK3, EIF3J, EIF4EBP2, ELL2, ELOVL2, ELOVL6, EMILIN1, EMILIN2, EML4, EMP1, ENO3, EPB41, EPHA2, EPSTI1, ERAP1, ERCC1, ERG28, ERLEC1, ERLIN1, ERVK3-1, ETV4, ETV5, F2RL2, F3, FAABTP, FADS1, FADS2, FAM114A1, FAM234B, FASN, FBLIM1, FBLN1, FBXL5, FBXO28, FDFT1, FDPS, FDX2, FECH, FERMT3, FEZ2, FGFR1, FGFRL1, FHL3, FICD, FKBP11, FKBP14, FLT1, FLYWCH2, FMC1-LUC7L2, FMNL1, FMNL3, FN1, FNBP1, FNDC3A, FNDC3B, FOSL1, FOXM1, FRMD8, FSD1, FSTL3, FURIN, FUZ, FXYD5, FYN, FZD1, FZD4, FZD8, G6PD, GAB2, GALNT9, GAMT, GAS2L3, GBP3, GCAT, GDAP1, GDF11, GET1, GFRA2, GLG1, GLIS2, GMPPA, GNG10, GNG12, GNG4, GNG5, GNS, GOLGA8A, GOLGA8B, GOLT1B, GPATCH2L, GPATCH4, GPC1, GPR137, GPR137B, GPR39, GPSM2, GRAMD1A, GRINA, GRP, GRWD1, GSTM1, GSTM2, GSTM4, GSTZ1, GTPBP2, GYG2, H1-10, HARS1, HAUS4, HBEGF, HCCS, HCN2, HDAC9, HIRIP3, HLA-B, HLA-C, HM13, HMCN1, HMGA1, HMGB2, HMGCS1, HMGN2, HNRNPUL2, HOMER1, HOXC10, HPCAL1, HS3ST4, HSD17B7, HSP90B1, HSPA13, HSPA5, HSPG2, HSPH1, ICAM1, ICAM5, ICOSLG, ID1, IDI1, IER2, IER3IP1, IER5, IFFO2, IFI16, IFI27L2, IFI30, IFI6, IFITM1, IFITM3, IGF1, IGF2BP1, IGFBP3, IKBIP, IL13RA1, IL15RA, IL1A, IL1B, IL27RA, IL2RG, IL32, IL33, IL3RA, IL4I1, IL4R, IL7R, IMP4, ING5, INO80C, INPP1, INPP5F, INSIG1, IPO4, IPO5, IPPK, IRAK1, ISG20, ISY1, ISY1-RAB43, ITGA1, ITGA3, ITGA5, ITGA7, ITGAX, ITGB1, ITGB5, ITPK1, ITPKA, JAGN1, JAK3, JARID2, JPT1, JUNB, KALRN, KAT7, KATNAL1, KATNAL2, KCNA2, KCNE3, KCTD10, KCTD13, KCTD3, KDM3A, KDM5B, KDM6B, KIAA0232, KIAA0408, KIF18A, KIF4A, KIFC3, KLC4, KLF10, KLF15, KLHL29, L1CAM, LAMA5, LAMB3, LAMC1, LAP3, LAYN, LBH, LCP1, LDLRAD3, LGALS1, LGALS3, LIF, LIMK1, LINGO2, LITAF, LIX1L, LMAN1, LMO2, LMO7, LOXHD1, LOXL2, LRRC4B, LRRC59, LRRC61, LRRC8A, LSS, LY6E, MACROH2A2, MAFB, MAFF, MAN2A1, MAN2B1, MANF, MAP1LC3B, MAP1S, MAP7D1, MAPK11, MAPK14, MAPK6, MAPK8IP3, MAPKAPK2, MARCKSL1, MATK, MCCC1, MCFD2, MCL1, MCUB, MEIS3, MESD, METRNL, METTL1, MFAP2, MFGE8, MFSD11, MFSD12, MFSD2A, MGARP, MICALL1, MICALL2, MIDN, MMAB, MMP1, MMP19, MMP2, MMP9, MMUT, MORF4L2, MPHOSPH9, MPV17L2, MRE11, MRPL1, MRPL17, MRPS6, MRTO4, MSANTD3, MSMO1, MTF2, MTFP1, MTSS1, MTUS1, MVD, MVK, MX2, MYBBP1A, MYDGF, MYH10, MYO15B, MYO1B, MYO1D, MYOM2, MYRF, MZT2B, N4BP1, NABP1, NADK2, NAMPT, NANS, NAPRT, NBL1, NCAPG, NCKAP1L, NCLN, NDC80, NDE1, NDFIP2, NDUFV1, NECTIN2, NEFM, NEK2, NEMP1, NETO2, NEU4, NFKB1, NFKB2, NFKBIE, NFKBIZ, NIBAN2, NID2, NINJ1, NIP7, NME1, NME3, NOL6, NOMO2, NOP2, NOTCH1, NPAS2, NPEPL1, NPHP4, NPM1, NPTN, NPY, NR0B1, NR1D2, NR1H3, NRBP1, NRG1, NRGN, NSRP1, NT5DC1, NT5E, NTMT1, NTRK1, NTSR1, NUDCD2, NUMA1, OAF, OBI1, OCIAD2, OIP5, OLFML3, ORAI2, ORMDL3, OSMR, OSTM1, OTX2, P2RX4, P4HA2, P4HB, PABPC1L, PACC1, PAK1IP1, PALLD, PALM2AKAP2, PAN2, PANX1, PARVG, PAX6, PAX7, PC, PCBP3, PCDH11X, PCOLCE2, PCSK6, PCSK9, PCYOX1, PCYT2, PDE4B, PDIA3, PDIA4, PDIA5, PDIA6, PDLIM4, PDLIM7, PDP1, PEA15, PEG10, PENK, PEX2, PFDN2, PGAP1, PGAP6, PGPEP1, PHF11, PHF23, PHLDA2, PIGP, PINX1, PIP5K1C, PISD, PITPNA, PITPNM1, PKDCC, PLA2G4A, PLA2G4C, PLAGL2, PLAT, PLEK2, PLIN3, PLPP5, PLPP6, PLTP, PLXND1, PMAIP1, PMM2, PNO1, PNP, PNPT1, POLDIP3, POLR1G, PPARD, PPARGC1B, PPFIBP1, PPIB, PPIF, PPOX, PPP1R1A, PPP3CA, PRAC1, PREB, PRELID1, PREX1, PRKAR1B, PRKD3, PRMT2IP, PRMT6, PRNP, PRR11, PRRT4, PRSS35, PRXL2A, PSMA5, PSME2, PTGR1, PTGS2, PTP4A3, PTPN12, PTRH2, PTRHD1, PWP2, PWWP3A, PXN, PYGB, QPCT, QPRT, QSOX1, QTRT1, R3HDM4, RAB13, RAB24, RAB29, RAB31, RAB39A, RAB5A, RABGGTB, RAC2, RAC3, RACGAP1, RALB, RAMAC, RAMP1, RAP1GAP, RBM4B, RCC2, RCCD1, RDX, REEP3, RELT, RGPD6, RGS12, RHBDD2, RHOG, RIPK2, RIT1, RNASET2, RND3, RNF114, RNF141, RNFT1, ROBO3, RPL22L1, RPN1, RPN2, RPS6KC1, RRP12, RRP36, RRP9, RRS1, RTN2, RXRA, RXYLT1, S100A10, S100A11, S100A13, SACK1G, SAMD11, SBNO2, SC5D, SCD, SCNN1B, SDC4, SDF2L1, SDF4, SDHA, SEC23B, SEC61A1, SEC61B, SEC61G, SEC63, SELENOK, SELENOM, SELENOS, SEMA3A, SEMA3C, SEMA4B, SERF1A, SERP1, SERPINB2, SERPINB7, SERPINB8, SERPINE1, SERPINE2, SERPINF1, SERPING1, SERTAD1, SEZ6, SGPP2, SH2B3, SH3BGRL3, SH3KBP1, SH3TC1, SHMT1, SIAH2, SIL1, SIM2, SKIC2, SKP2, SLAIN1, SLC12A8, SLC1A3, SLC20A1, SLC24A3, SLC25A1, SLC25A13, SLC25A23, SLC25A32, SLC25A37, SLC25A40, SLC25A46, SLC26A2, SLC30A3, SLC30A7, SLC33A1, SLC33A2, SLC35A1, SLC35B1, SLC35F2, SLC35F3, SLC35G2, SLC37A1, SLC37A3, SLC39A11, SLC39A14, SLC39A3, SLC39A6, SLC43A3, SLC45A4, SLC50A1, SLC5A6, SLC7A2, SLC7A6, SLC9A1, SLCO4A1, SMARCA2, SMC2, SMIM15, SMIM30, SMPD1, SNAI1, SNAP25, SNAPC1, SNRPA, SOCS3, SOD2, SOX1, SP100, SPARC, SPATS2L, SPCS3, SPRYD3, SPSB1, SQLE, SRA1, SRC, SREBF2, SRP19, SRPRA, SRPRB, SRXN1, SSR1, SSR2, SSR4, ST3GAL2, ST6GALNAC4, ST8SIA5, STAR, STAU2, STEAP3, STIM2, STK17A, STMN3, STMP1, STX1A, STXBP1, SURF4, SUSD6, SVBP, SYNJ2, SYP, SYS1, SYT1, SYT12, TAF13, TAF15, TAPBP, TAPT1, TBC1D5, TCEAL9, TCF7L1, TCP11L1, TEAD3, TFE3, TFPI2, TFRC, TGFB1, TGFB1I1, TGFBR2, THY1, TIGAR, TIMM17A, TIMP1, TIMP3, TJP1, TLL1, TM7SF2, TMC6, TMED2, TMED5, TMED7, TMED9, TMEM106C, TMEM120B, TMEM129, TMEM132A, TMEM147, TMEM181, TMEM185B, TMEM208, TMEM214, TMEM33, TMEM41B, TMEM45A, TMEM47, TMEM54, TNC, TNFAIP1, TNFRSF10B, TNFRSF12A, TNFRSF18, TNFRSF1A, TNFRSF21, TNFRSF4, TNFRSF9, TNIP1, TNIP2, TNIP3, TOP2A, TP53I11, TPD52L2, TPM2, TPSAB1, TPSB2, TPSD1, TPX2, TRAF1, TRAF4, TRAM1, TRIB2, TRIM47, TRIM5, TRIM8, TRMT6, TSC22D4, TSPAN13, TSPAN18, TSPAN5, TSPAN8, TSPAN9, TSPYL2, TTC32, TTK, TUBB3, TUSC3, TVP23B, TVP23C, TXNDC5, TXNRD2, TYMP, TYSND1, UAP1, UBE2C, UBE2H, UBE2Z, UBLCP1, UBXN2A, UCP2, UGCG, UGGT2, ULBP2, UPP1, URB2, URI1, UTP14A, UTP15, UTP20, UTP4, VAMP2, VASP, VAX1, VCL, VEGFB, VGF, VMP1, VPS25, VPS26B, WARS1, WDR1, WDR41, WDR70, WLS, WT1, WTAP, XAGE1B, XG, XPO5, YBX3, YRDC, YWHAG, ZBTB44, ZC3H12A, ZMIZ1, ZMPSTE24, ZMYM3, ZNF267, ZNF316, ZNF383, ZNF385A, ZNF395, ZNF622, ZNFX1, ZYX
Column: can-24-3452_supplementary_table_s5_suppst5.xlsx-A673_shKDM6B_1-Set_of_differential_expressed_genes_with_shKDM6B_1_in_A-673

Genes (1333): AACS, AAGAB, AAK1, ABCC4, ABCD4, ABI3BP, ABR, ABRACL, ACAT1, ACLY, ACP3, ACSS1, ACTA2, ADAM9, ADAMTS10, ADAMTS4, ADAP1, ADCY7, ADD1, ADD3, ADGRA2, ADGRE5, ADGRG2, ADRB3, ADSS2, AEBP1, AFF1, AHCY, AHR, AKAP13, AKAP7, AKR1B1, ALDH2, ALDH4A1, ALDH6A1, ALDH7A1, ALDOC, ALG13, ALG2, ALKBH5, ALX4, AMMECR1L, AMPD2, ANAPC15, ANGPTL2, ANKH, ANKRD24, ANKRD27, ANKRD6, ANXA6, AP3B2, APBA3, APOL1, APOL2, APP, ARAP3, ARF4, ARFGAP3, ARG2, ARHGAP11A, ARHGAP19, ARHGAP21, ARHGAP26, ARHGAP31, ARHGEF25, ARL6IP6, ARMCX3, ARPC1B, ARPC5L, ARRDC2, ARRDC3, ASAP1, ASAP2, ASPHD1, ATAD2, ATAD2B, ATF6, ATF6B, ATG101, ATG16L1, ATP13A3, ATP1A1, ATP6V0A1, ATP6V0A2, ATP6V0E2, ATPAF1, ATXN7L2, AUP1, AURKA, B2M, B3GNT5, B4GAT1, BACH1, BAK1, BARHL2, BARX2, BATF3, BAZ2A, BBLN, BBS1, BCL10, BCL3, BCL6, BCL9L, BDH1, BDP1, BET1, BEX1, BEX2, BGN, BHLHE40, BHLHE41, BIRC3, BIRC5, BLOC1S2, BMAL2, BMF, BMP1, BNIP3L, BOK, BRSK1, BTG2, BTG3, BTN2A2, BUB1, BUD31, BZW1, C1QTNF1, C1R, C1RL, C1S, C3, C3AR1, C6orf62, CA8, CACNA1A, CACNB3, CAD, CALM3, CAMK2G, CAMTA2, CANX, CAPN15, CAPN2, CARD19, CARMIL2, CASP2, CASP4, CASP6, CASP7, CASP8, CAT, CAVIN1, CBARP, CCDC169, CCDC34, CCL2, CCL20, CCL5, CCNB1, CCNB2, CCND3, CCNG1, CCNJ, CD151, CD248, CD44, CD47, CD58, CD59, CD68, CD70, CD82, CD83, CDC20, CDC34, CDC37, CDC37L1, CDC42EP3, CDC42EP4, CDCA3, CDCA7L, CDCA8, CDH24, CDK17, CDK5RAP2, CDKN1A, CDKN1B, CDKN3, CDR2, CDT1, CDV3, CEACAM1, CENPA, CENPE, CENPF, CENPM, CENPS, CENPV, CEP57, CER1, CERS5, CETN3, CFB, CFI, CHD3, CHI3L1, CHN1, CHPF, CHPF2, CHST1, CIB1, CKAP2, CKAP4, CLCN6, CLDN1, CLDN12, CLGN, CLIC1, CLINT1, CLIP2, CLIP4, CLSTN3, CLTB, CMIP, CMPK1, CNDP2, CNMD, CNNM3, CNTNAP1, COG4, COL1A1, COL1A2, COL27A1, COL3A1, COL4A1, COL4A2, COL5A1, COL5A2, COL5A3, COL6A1, COL6A2, COL7A1, COL9A3, COMMD9, COQ10B, COQ7, CORO6, COTL1, COX8A, CPD, CPE, CPEB2, CPT1A, CPVL, CRABP1, CRAT, CREB3L2, CREB5, CREG1, CREM, CRIP1, CRMP1, CRY1, CSF1, CSGALNACT2, CSNK1E, CSPG5, CSRNP1, CSRNP2, CSRP1, CSTF3, CTBS, CTDSP1, CTSH, CTSL, CTSS, CTTNBP2NL, CXCL10, CXCL11, CXCL8, CYB561, CYB561A3, CYLD, CYP51A1, CYRIA, CYYR1, DAG1, DARS2, DAXX, DBI, DCAF4, DCAKD, DCBLD2, DCDC2, DCLRE1B, DCXR, DDB2, DDX21, DEDD2, DEPDC1, DEPDC1B, DESI1, DGKD, DGLUCY, DHCR24, DHCR7, DHFR, DHRS7, DHRSX, DHX34, DHX37, DIP2B, DIPK1B, DLG4, DLGAP5, DLX1, DLX5, DMPK, DMWD, DMXL2, DNAJB11, DNAJB5, DNAJC1, DNAJC10, DNAJC12, DNAJC18, DNAJC3, DNM1, DPH6, DPYSL2, DPYSL5, DRAM2, DSE, DSN1, DTNBP1, DUSP1, DUSP16, DUSP2, DUSP23, DUSP3, DYNLT2B, E2F5, EAF1, EBI3, EBNA1BP2, EBP, ECE1, ECM1, EDEM2, EDEM3, EFHD2, EFNB1, EFS, EGF, EGR1, EGR2, EHD1, EHD2, EIF2AK3, EIF3J, ELK1, ELK4, ELL2, ELN, ELOVL2, ELOVL6, ELP6, EMC2, EMG1, EMILIN1, EMILIN2, EML2, EML4, EMP1, ENO3, ENPP1, EPC1, EPHA2, EPHB3, EPS8, ERAP1, ERG28, ERLEC1, ERLIN1, ERMARD, ERO1A, ERP44, ERVK3-1, ETS2, ETV4, ETV5, EVA1C, EXOSC1, F2RL2, F3, FAABTP, FADS1, FADS2, FADS3, FAM114A1, FAM131A, FAM234B, FAM43A, FAM89A, FAS, FASN, FBLIM1, FBXO31, FCHSD1, FDFT1, FDPS, FDX2, FECH, FERMT3, FEZ2, FGFR1, FHL3, FKBP11, FKBP14, FLAD1, FLRT2, FLT1, FLYWCH2, FMC1-LUC7L2, FMNL1, FMNL3, FN1, FNBP1, FNDC3A, FNDC3B, FOSL1, FOSL2, FOXM1, FRMD8, FSD1, FSTL1, FSTL3, FTL, FURIN, FUZ, FXYD5, FYN, FZD1, FZD4, FZD8, GABARAPL1, GABBR1, GABPB1, GADD45A, GALNT9, GAMT, GAS1, GATA2, GBP2, GBP3, GCDH, GDAP1, GDF11, GDF15, GET1, GFRA2, GINS2, GLI4, GLIS2, GNB5, GNG10, GNG12, GNG4, GNL3, GOLGA8A, GOLGA8B, GOLT1B, GPC1, GPR137B, GPR39, GPSM2, GRAMD1A, GRHPR, GRIK2, GRK5, GRP, GRWD1, GSTM1, GSTM2, GSTM4, GSTZ1, GTPBP2, GTSE1, GYG2, H2AX, H2AZ2, H3-3B, HADH, HARS1, HAUS4, HBEGF, HCFC1R1, HCN2, HIRIP3, HLA-B, HLA-C, HM13, HMGA1, HMGB1, HMGB2, HMGCR, HMGCS1, HMGN2, HMMR, HOMER1, HOXD9, HPCAL1, HS3ST4, HSD17B7, HSP90B1, HSPA13, HSPG2, HTRA3, HTT, ICAM1, ICAM5, ICE2, ICOSLG, ID1, IDI1, IER2, IER5, IFI16, IFI30, IFI6, IFITM1, IFITM2, IFITM3, IFNGR1, IFNGR2, IFT172, IFTAP, IGF1, IGF2BP1, IGF2BP2, IGFBP3, IGFBP4, IL13RA1, IL15RA, IL1A, IL1B, IL1RAP, IL27RA, IL2RG, IL32, IL33, IL3RA, IL4I1, IL4R, IL6ST, IL7R, IMP4, INCENP, INO80C, INPP1, INSIG1, IPO5, IPPK, IQGAP2, IRAK1, IRF7, ISG20, ISY1, ISY1-RAB43, ISYNA1, ITGA1, ITGA3, ITGA5, ITGAX, ITGB5, ITM2A, ITM2C, ITPKA, ITPRIP, JAK3, JARID2, JCAD, JUN, JUNB, KALRN, KAT7, KATNAL1, KATNAL2, KCNA2, KCNE3, KCNN1, KCTD13, KCTD3, KDM3A, KDM6B, KIAA0408, KIF11, KIF18A, KIF20A, KIF22, KIF4A, KLC2, KLC4, KLF10, KLHL13, KLHL23, KLHL29, KLHL5, KPNA4, L1CAM, LAMB1, LAMB3, LAMP3, LAPTM4B, LAYN, LBH, LDLRAD3, LGALS3, LGALS8, LIF, LIFR, LIMK1, LITAF, LMAN1, LMF1, LMNB1, LMO2, LOXHD1, LOXL2, LPAR1, LRFN5, LRP5, LRRC49, LRRC4B, LRRC59, LRRC61, LSM10, LSM14B, LSS, LTBR, LY6E, LY96, MACF1, MACROD1, MACROH2A2, MAFB, MAFF, MAFK, MAGED1, MAGED2, MAGED4B, MAP1LC3B, MAP2K3, MAP7D1, MAPK11, MAPK14, MAPK6, MAPK8IP1, MAPK8IP3, MAPKAPK2, MAPRE3, MARCHF6, MARVELD1, MATK, MAZ, MCCC1, MCL1, MCM2, MCUB, MDFI, MEF2D, MEIS1, METRNL, METTL1, MFGE8, MFSD11, MFSD12, MFSD2A, MICALL1, MICALL2, MIDEAS, MIDN, MKI67, MKNK2, MLKL, MMAB, MMP1, MMP19, MMP2, MMP9, MMUT, MPHOSPH9, MPST, MPV17L2, MRPL16, MSANTD3, MSH5, MSMO1, MT2A, MTERF1, MVD, MVK, MVP, MX2, MYBBP1A, MYDGF, MYH10, MYH9, MYL5, MYO15B, MYO1B, MYO1D, MYOF, MYRF, MZT2A, N4BP1, NAF1, NAMPT, NANS, NBL1, NBPF20, NBPF8, NCAPD3, NCAPG, NCAPG2, NCOA1, NDC80, NDE1, NDEL1, NDFIP2, NDRG3, NECTIN2, NEFM, NEK2, NELL2, NEMP1, NETO2, NFIL3, NFKB1, NFKB2, NFKBIB, NFKBIE, NFKBIZ, NGFR, NHERF1, NIBAN2, NID2, NINJ1, NMD3, NME1, NNT, NOCT, NOL6, NOMO2, NOP2, NOS1, NPAS2, NPEPL1, NPHP4, NPY, NPY1R, NPY5R, NR0B1, NR1H2, NR2F2, NRBF2, NRBP1, NRG1, NRGN, NRP1, NRSN2, NSDHL, NSRP1, NSUN5, NT5DC1, NT5DC2, NT5E, NTMT1, NTRK1, NTSR1, NUCB2, NUDT4, NUMA1, NUSAP1, OAF, OBSL1, OCIAD2, OIP5, OLFML3, ORMDL3, OSMR, OSTM1, OTX2, P2RX4, P4HA2, P4HB, PABPC1L, PACC1, PADI2, PAK1IP1, PALLD, PALM, PALM2AKAP2, PANX1, PARP12, PARP4, PARVB, PARVG, PAWR, PAX6, PBK, PC, PCBP3, PCIF1, PCOLCE2, PCSK6, PCSK9, PCYOX1, PCYT2, PDIA3, PDIA5, PDK2, PDLIM4, PDLIM7, PEA15, PEBP1, PEG10, PENK, PEX2, PFDN2, PGAP6, PGF, PGM3, PGPEP1, PHF11, PHKA2, PHKB, PHLDA1, PHLDA2, PHTF2, PI4K2A, PIGH, PIGP, PIMREG, PIP4K2A, PISD, PITPNM1, PKDCC, PKIB, PLA2G4A, PLA2G4C, PLAT, PLAU, PLCXD1, PLEK2, PLEKHA4, PLIN3, PLK1, PLK3, PLOD2, PLPP5, PLPP6, PMAIP1, PMM2, PMVK, PNP, POGLUT3, POLD3, POLDIP3, POLE4, POLR1G, POLR3D, POLR3G, PPARD, PPARGC1B, PPFIBP1, PPIB, PPIF, PPOX, PPP1R1A, PPP2R2A, PPP2R5B, PPP3CA, PRAC1, PRC1, PREB, PRELID1, PREX1, PRIM1, PRIMPOL, PRKD3, PRNP, PROS1, PRR11, PRRT4, PRSS23, PRSS35, PRXL2A, PSME2, PSRC1, PTER, PTGS2, PTP4A3, PTPN12, PTRH2, PTRHD1, PTX3, PUM3, PUS7, PVR, PWWP3A, PXDC1, PXMP2, PXN, PYGB, QPCT, QPRT, QSOX1, R3HDM4, RAB12, RAB13, RAB29, RAB31, RAB39A, RAB3IL1, RAB5A, RABEPK, RABGGTB, RAC2, RAC3, RACGAP1, RAD21, RAI1, RAMP1, RAP1GAP, RAPGEF1, RAPH1, RBCK1, RBP1, RBPMS, RCCD1, RCL1, RDX, REEP3, REEP4, RELB, RELT, REXO2, RGPD6, RGS10, RGS12, RHBDF2, RHOBTB2, RHOBTB3, RHOC, RHOG, RHOQ, RIPK2, RIPOR1, RIT1, RNASEH2C, RND3, RNF114, RNF141, RNF19B, RNF24, RNF26, RNFT1, ROBO3, RPL22L1, RPN1, RPN2, RPS6KA3, RRP12, RRP9, RTL8C, RTN2, RUBCNL, RXRA, RXYLT1, S100A10, S100A11, S100A13, S100A6, SACK1D, SACK1G, SALL4, SAMD11, SAMD4A, SAT1, SBNO2, SC5D, SCD, SCG2, SCNN1B, SCNN1G, SCRN3, SDC4, SDF4, SDHA, SEC23B, SEC24A, SEC24D, SEC61A1, SEC61B, SEC61G, SEC63, SELENOK, SELENOM, SELENOS, SEMA3A, SEMA3C, SEMA4B, SEPTIN9, SERPINB2, SERPINB7, SERPINB8, SERPINE1, SERPINE2, SERPINF1, SERPINH1, SERTAD1, SERTM1, SEZ6, SGCB, SGPP2, SH2B3, SH3BGRL3, SH3KBP1, SH3TC1, SHISA6, SHMT1, SIAH2, SIL1, SIM2, SINHCAF, SIRAL2, SIRPA, SKI, SKIC2, SKP2, SLC12A4, SLC12A8, SLC1A1, SLC1A3, SLC20A1, SLC25A1, SLC25A13, SLC25A23, SLC25A32, SLC25A37, SLC25A40, SLC26A2, SLC29A2, SLC2A3, SLC30A3, SLC30A7, SLC33A2, SLC35F2, SLC35F6, SLC35G2, SLC35H1, SLC37A1, SLC37A3, SLC39A1, SLC39A11, SLC39A14, SLC39A6, SLC43A1, SLC43A3, SLC45A4, SLC50A1, SLC5A6, SLC7A2, SLC7A6, SLC9A1, SLCO3A1, SLCO4A1, SLFN5, SLIT2, SMAGP, SMARCA2, SMC2, SMG5, SMIM15, SMOX, SMPD1, SMURF1, SNAI1, SNAPIN, SNRNP25, SNRPA, SOCS3, SOD1, SOD2, SOX1, SOX4, SP100, SPAG5, SPARC, SPATA13, SPATS2L, SPC24, SPCS3, SPRYD3, SPSB1, SPTLC2, SQLE, SRA1, SRC, SREBF1, SREBF2, SRP19, SRPRA, SRPRB, SRXN1, SSBP2, SSBP3, SSH2, SSR1, SSR2, SSR4, ST6GALNAC4, STAR, STARD10, STAT3, STAU2, STEAP3, STIM2, STING1, STK17A, STK40, STMN1, STT3A, STX1A, SUDS3, SURF4, SUSD6, SVBP, SYNGR1, SYNJ2, SYP, SYT1, TAF10, TAF13, TAF1A, TAGLN2, TAP2, TAPBP, TAX1BP3, TBC1D10A, TBC1D5, TBC1D9, TCF19, TCF7L1, TCP11L1, TDRD3, TFG, TFPI, TFPI2, TFRC, TGFB1, TGFB1I1, TGFBI, THY1, TICAM1, TIGAR, TIMP1, TIMP3, TJP2, TK1, TLE2, TLL1, TM7SF2, TMC6, TMED5, TMED9, TMEM106C, TMEM120B, TMEM132A, TMEM135, TMEM141, TMEM165, TMEM18, TMEM184B, TMEM214, TMEM218, TMEM256, TMEM33, TMEM35B, TMEM38B, TMEM39A, TMEM45A, TMEM54, TMEM68, TMEM97, TMPO, TMX3, TNC, TNFAIP1, TNFAIP2, TNFAIP3, TNFAIP8, TNFRSF10A, TNFRSF10B, TNFRSF12A, TNFRSF18, TNFRSF1A, TNFRSF21, TNFRSF4, TNFRSF9, TNIP1, TNIP2, TNIP3, TOMM34, TOP1, TOP2A, TOP6BL, TOX2, TP53I11, TPD52L2, TPGS2, TPM2, TPSAB1, TPSB2, TPSD1, TPST1, TPX2, TRAF1, TRAF2, TRAF4, TRAM1, TRIB1, TRIM47, TRIM8, TRMT6, TRO, TRPT1, TSC22D4, TSPAN11, TSPAN13, TSPAN8, TSPAN9, TSPYL2, TST, TTC39C, TUBB3, TVP23B, TWIST1, TWNK, TXNL4B, TXNRD1, TYMP, TYMS, UAP1, UBALD1, UBALD2, UBE2C, UBE2D1, UBE2T, UBE2Z, UCP2, UFM1, UGCG, UGGT2, ULBP2, UPF3A, UPP1, USB1, USP12, USP32, USP36, USP5, USP53, UTP15, UTS2, VAMP4, VAMP5, VASP, VAX1, VCAM1, VCL, VEGFA, VEGFB, VGF, VMO1, VMP1, VPS26B, WARS1, WASF1, WDR41, WDR54, WDR70, WDR76, WLS, WT1, XAGE1A, XG, XPC, XPO5, XRCC1, XXYLT1, XYLT2, YAF2, YARS2, YBX3, YIPF1, YPEL5, YRDC, ZBTB44, ZC3H12A, ZC3H13, ZDHHC20, ZFP36L1, ZFP36L2, ZFYVE21, ZFYVE27, ZIC2, ZMIZ1, ZMYM3, ZNF121, ZNF267, ZNF280D, ZNF333, ZNF385A, ZNF395, ZNF428, ZNF622, ZNFX1, ZSWIM6, ZWINT, ZYX
Column: can-24-3452_supplementary_table_s5_suppst5.xlsx-A673_shKDM6B_2-Set_of_differential_expressed_genes_with_shKDM6B_2_in_A-673

Genes (87): ABI3BP, APLP1, BGN, CADM1, CALU, CAP2, CCN1, CCN2, CD59, COL12A1, COL1A2, COL4A1, COL4A2, COL8A2, COLGALT1, CXCL1, CXCL6, CXCL8, DAB2, DCN, ECM1, ECM2, EFEMP2, ELN, EMP3, FAP, FAS, FBLN5, FERMT2, FGF2, FMOD, FUCA1, GADD45A, GADD45B, IGFBP2, IL15, IL32, IL6, ITGAV, ITGB1, ITGB5, LAMA1, LAMC1, LAMC2, LOX, LOXL1, LOXL2, LUM, MATN2, MCM7, MFAP5, MGP, MMP3, MXRA5, MYL9, NID2, NT5E, PCOLCE, PDGFRB, PLOD2, PLOD3, PRRX1, PTHLH, PTX3, QSOX1, SAT1, SDC4, SERPINE1, SERPINE2, SGCD, SGCG, SNTB1, SPOCK1, TAGLN, TGFBR3, TGM2, THY1, TIMP1, TNFAIP3, TNFRSF11B, TNFRSF12A, TPM2, TPM4, VCAM1, VEGFC, VIM, WNT5A
Column: can-24-3452_supplementary_table_s5_suppst5.xlsx-EMT-regulated_by_KDM6A-Core_enriched_EMT_gene_sets_with_KDM6A_knockdown

Genes (116): ABI3BP, ACTA2, ANPEP, AREG, BASP1, BDNF, BGN, BMP1, CALU, CD44, CD59, CDH2, COL11A1, COL16A1, COL1A1, COL3A1, COL4A1, COL4A2, COL5A1, COL5A2, COL5A3, COL6A2, COL6A3, COL7A1, COL8A2, COPA, CTHRC1, CXCL1, CXCL6, CXCL8, ECM1, ECM2, EDIL3, ELN, FAP, FAS, FBN2, FGF2, FN1, FOXC2, FSTL1, FSTL3, FZD8, GADD45A, GEM, GJA1, GLIPR1, GPC1, IGFBP3, IGFBP4, IL15, IL32, IL6, INHBA, ITGA2, ITGA5, ITGAV, ITGB1, ITGB3, JUN, LAMA1, LGALS1, LOX, LOXL2, MMP1, MMP2, MMP3, MSX1, MXRA5, MYLK, NNMT, NT5E, P3H1, PCOLCE2, PDLIM4, PLOD2, PLOD3, PMEPA1, PMP22, PPIB, PRRX1, PTHLH, PTX3, PVR, QSOX1, RHOB, SAT1, SCG2, SDC4, SERPINE1, SERPINE2, SERPINH1, SGCG, SLIT2, SLIT3, SPARC, SPP1, TFPI2, TGFB1, TGM2, THBS1, THBS2, THY1, TIMP1, TIMP3, TNC, TNFAIP3, TNFRSF12A, TPM1, TPM2, TPM4, VCAM1, VCAN, VEGFA, VIM, WIPF1
Column: can-24-3452_supplementary_table_s5_suppst5.xlsx-EMT-regulated_KDM6B-Core_enriched_EMT_gene_sets_with_KDM6B_knockdown

Genes (62): ADK, AK3, AMOTL2, ANK3, ARRDC3, CALD1, CDH11, COL21A1, COL5A3, COXFA4, CSRP1, DLC1, DOCK7, DOLK, DRAM1, EMILIN1, ENAH, F2RL2, GPC4, IRS2, KDM6A, KIRREL1, KLHL12, LGALS3, LPAR1, LRRC17, MTMR6, MYOM2, NDNF, NFE2L3, NR1D2, NRP1, OLFM2, PCSK2, PDE8A, PENK, PLA2G4A, PLPP6, PRSS23, PTGES3, PXK, RAB1A, RNF139, SCG2, SEL1L, SEMA3C, SH3RF2, SIRPA, SLC5A6, SLC6A9, SSBP4, SYT1, TATDN1, TFPI, TGFBI, TMEM135, TMEM181, TMEM37, TMEM59, TRIM2, VGF, ZFYVE9
Column: can-24-3452_supplementary_table_s5_suppst5.xlsx-EWSR1FLI1-KDM6A-targets_down-EWSR1_FLI1-KDM6A_downregulated_targets_upon_KDM6A_knockdown

Genes (136): ACTA2, ADAP1, ADRB3, AHR, ARFGAP3, ARHGAP26, ARRDC2, ASAP1, ASAP2, ATAD2B, ATG16L1, ATP1A1, BARHL2, BATF3, BCL10, CACNA1A, CAD, CASP7, CCDC169, CD83, CDC37L1, CHI3L1, CLGN, CLIP4, CREB3L2, CREM, CSGALNACT2, CYYR1, DGKD, DLG4, DNAJC18, DSE, DUSP16, ELK4, ELL2, ELN, F2RL2, FAS, FEZ2, FHL3, FMNL1, FNDC3A, FNDC3B, GDF15, GOLGA8B, GPR39, GRIK2, GRK5, HOMER1, HSPA13, HTT, IER2, IGF1, IL1RAP, IL33, JARID2, JCAD, KALRN, KCNN1, KLHL29, LAMB3, LAPTM4B, LGALS3, LIMK1, LMAN1, LOXHD1, LPAR1, LRFN5, LRRC59, MAFB, MMP9, MYO1B, NEFM, NRP1, NSRP1, NT5DC1, NTSR1, PAWR, PEA15, PGPEP1, PHF11, PHLDA2, PIP4K2A, POLR3G, PPP2R2A, PPP3CA, PREB, PTGS2, RAP1GAP, REEP3, RGS10, RHOC, RUBCNL, SCNN1G, SEMA3A, SEMA3C, SERPINE2, SEZ6, SGPP2, SH2B3, SIRPA, SKI, SLC2A3, SLC30A3, SLC37A1, SLC5A6, SLCO4A1, SLFN5, SLIT2, SMOX, SMPD1, SPATA13, SPSB1, STING1, SYT1, TNFRSF21, TNFRSF9, TNIP3, TOP1, TOX2, TPSAB1, TPSB2, TPSD1, TRAF4, TRIB1, TSPAN13, UBE2Z, UGCG, USP32, UTS2, VAX1, WDR41, XXYLT1, XYLT2, YPEL5, ZYX
Column: can-24-3452_supplementary_table_s5_suppst5.xlsx-EWSR1FLI1-KDM6B-targets_down-EWSR1_FLI1-KDM6B_downregulated_targets_upon_KDM6B_knockdown

Paper: PMC12616242 (part 3 of 4)
